Paper: PMC11542372
Source: Rummagene, which extracts columns of genes from supplementary tables. Genes are given as human symbols even where the study used another organism, and not in the table's order.

Column: nihms-2032906.nxml-Table_1-abbreviation
Genes (5): VIP ACTA1 TFF2 CD68 OPN4
